Paper: PMC10813762
Source: Rummagene, which extracts columns of genes from supplementary tables. Genes are given as human symbols even where the study used another organism, and not in the table's order.

Column: biomedicines-12-00031.nxml-Table_2-Gene
Genes (30): CCL11, CCL13, CCL23, CCL24, CCL26, CD1A, CD1E, CD209, CD276, COL3A1, CX3CR1, CXCL3, CXCL6, CXCL8, F13A1, FN1, IL17RB, IL1R2, IL1RN, ITGB3, LILRA5, MME, OSM, PLAU, PLAUR, PTGS2, SELE, TNFRSF12A, TNFRSF8, TREM1

Column: biomedicines-12-00031.nxml-Table_3-Plasmacytoid_DC
Genes (11): CCR7, CD209, CD4, CLEC4C, IFNA1, IL6, IRF7, IRF8, NRP1, TLR7, TNF

Column: biomedicines-12-00031.nxml-Table_3-Conventional_DC_Type2
Genes (10): BATF, CD33, CD8A, CX3CR1, IRF4, IRF8, ITGAE, ITGAX, THBD, XCR1

Column: biomedicines-12-00031.nxml-Table_3-Unnamed_4
Genes (8): CD14, CD163, CD1C, CD2, CD33, CX3CR1, ITGAM, MS4A2

Column: biomedicines-12-00031.nxml-Table_3-Unnamed_6
Genes (10): CD14, CD1A, CD1C, CD209, FCER1G, FCGR1A, IRF4, ITGAM, MRC1, TNF
